Paper: PMC6781757
Gene lists read by software from the paper's tables and supplementary files (Rummagene). Names were converted to human gene symbols, whatever the organism studied; row order is not kept.

Column: ol-18-05-5399.nxml--Gene
Caption: CD137, OX40L and GAPDH. The sequences of the primer pairs used are shown in **Table I**  Forward and reverse primers used for all RT-qPCR analysesGAPDHPDL1IDO1PDL2TIM3LAG3CTLA4CD80CD86CD28ICOSHVEMBTLACD137LCD70OX40L
Genes (15): LAG3, ICOS, IDO1, CD274, CD70, CD80, CD28, BTLA, PDCD1LG2, GAPDH, TNFRSF14, TNFSF9, CD86, CTLA4, HAVCR2
